Gene lists read by software from the paper's tables and supplementary files (Rummagene). Names were converted to human gene symbols, whatever the organism studied; row order is not kept.

Genes (5): SREBF1 MYC CDK6 GAPDH CDK9
Column: KCBT_A_2450859_SM0110.docx-0-Target

Genes (9): BCL2 FLT3 MCL1 SREBF1 E2F1 MEIS1 CDK6 IDH1 FASN
Column: KCBT_A_2450859_SM0108.docx-0-Gene_Name

Paper: PMC11730633
